Source: Rummagene, which extracts columns of genes from supplementary tables. Genes are given as human symbols even where the study used another organism, and not in the table's order.

Genes (17): GLS, TBX1, QPCT, UGT8, GUCY2C, TGM2, GCG, AGA, GGCT, GAA, GLYAT, ATM, GCA, CGA, SERPINA1, CAT, TSHZ1
Column: 12934_2019_1245_MOESM1_ESM.docx-0-Codon
Caption: the protein at 52 kDa confirmed that it was prepropernisine (Fig. 2, Additional file **1**)  Additional file 1: Table S1. Codon distribution of the wild-type pernisine sequence from A. pernix and the codon-optimised pernisine sequence from S. rimosus. Figure S1. Tandem mass spectrometry (MS/MS) analysis of the N-termini and C-termini of the codon-optimised prepropernisine (A) and the codon-optimised processed pernisine (B). Individual identified peptides are aligned with the pernisine sequence. Figure S2. Model of the three-dimensional structure of propernisine (A) and processed pernisine (B), with the Ca2+ binding sites indicated (C). Note that the first 31 amino acids are not shown in the model structure of pernisine. Propernisine consists of the proregion (V31-A92; turquois), the catalytic triad (D149, H184, S355), and the Ca2+ ions (green spheres). Processed pernisine form (Q93-V430). Frame C presents four selected Ca2+ binding sites that interact with either amino acids or water (H2O). Figure S3. Production of codon-optimised srT-pernisine (from plasmid construct pVFPER5) in total cell lysates from S. rimosus grown in different media. TSB, tryptic soy broth; MM, minimal medium; G3, G4, G5, complex production media at 3, 4 and 5 days. The protein was transferred onto nitrocellulose membranes as dot blots, and His6-tagged pernisine was detected using anti-His5 antibodies. Figure S4. Amino-acid alignment of pernisine and Tk-subtilisin with the Ca2+ binding sites indicated. Yellow, identical amino acids; green, related amino acids. Known Ca2+ binding sites from Tk-subtilisin are marked with coloured asterisks. Site 1, blue; site 2, red; site 3, black; site 4, green; site 5, violet; site 6, orange; site 7, grey. Figure S5. Comparison of the nucleotide sequences of prepropernisineWT and propernisineCO. The predicted amino-acid sequence of the prepropernisine is indicated in the single-letter amino-acid code. Differences in the DNA sequences are shown in bold letters. Single underlined, amino acids of the signal sequence; double underlined, amino acids of the predicted proregion; remaining amino acids, active pernisine. The amino acids involved in the predicted catalytic triad are in yellow, as Asp149, His184 and Ser355. The start codon is marked with an asterisk (*); the stop codon with a hyphen (−). Note that only ATG was used as the start codon for the heterologous expression

Paper: PMC6839199
